Source: Rummagene, which extracts columns of genes from supplementary tables. Genes are given as human symbols even where the study used another organism, and not in the table's order.

Genes (9): COL4A4, COQ9, ITGB4, MYO1C, MYO1E, NPHS2, PLEC, SRGAP1, WT1
Column: nef-0147-0301.nxml-Table_3-Gene

Paper: PMC10906470
